Paper: PMC8358895
Gene lists read by software from the paper's tables and supplementary files (Rummagene). Names were converted to human gene symbols, whatever the organism studied; row order is not kept.

Column: NIHMS1724377-supplement-2.xlsx-Overlapping_genes-Overlapping_genes_1547_for_GO_analysis
Caption: a list of uncharacterized genes associated with PLK1 kinase in proliferating cells (Figure S1A; **Table S1**)
Genes (1522): AAR2, AASDH, AASDHPPT, ABCB10, ABCB7, ABCE1, ABCF2, ABHD10, ABRACL, ABT1, ACAT2, ACLY, ACP1, ACSL5, ACTB, ACTL6A, ACTR6, ADA, ADAT2, ADIPOR2, ADNP, ADORA2B, ADSL, AFG3L2, AFTPH, AGPAT5, AHSA1, AIFM1, AIMP2, AIRIM, AJUBA, AK2, AK4, ALDH18A1, ALDOA, ALG5, ALG8, ALKBH3, ALKBH8, AMMECR1, ANAPC15, ANP32E, AP3B1, AP3M1, APEX1, API5, APOBEC3B, APOBEC3C, APOO, APTX, ARCN1, ARF6, ARHGAP19, ARL6IP1, ARL6IP6, ARL8B, ASB7, ASCC1, ASF1B, ASNS, ASPM, ATAD5, ATF1, ATG5, ATIC, ATP5IF1, ATP5MC1, ATP5MC3, ATP5MG, ATP5MJ, ATP5MK, ATP5PB, ATP5PD, ATP5PF, ATP6V1H, AUNIP, AURKB, AZI2, AZIN1, B9D1, BAG4, BANF1, BCAS2, BCAT1, BCCIP, BEND3, BEX3, BFAR, BIRC5, BLM, BLMH, BLOC1S2, BLOC1S3, BMS1, BNIP1, BOLA2, BOLA3, BORA, BRCA1, BRCA2, BRCC3, BRD8, BRI3BP, BRIX1, BRMS1L, BTBD1, BTF3, BTG3, BUB1, BUB1B, BUB3, BUD13, BUD31, BZW1, BZW2, C10orf88, C14orf119, C19orf47, C19orf53, C1D, C1orf174, C2orf68, C4orf46, C6orf62, C8orf33, C8orf76, C8orf88, C9orf78, C9orf85, CACYBP, CALM1, CALR, CAND1, CANX, CAPRIN1, CAPZA1, CASC3, CASP3, CASP6, CBFB, CBLL1, CBX3, CBX5, CCDC117, CCDC138, CCDC167, CCDC43, CCDC47, CCDC86, CCDC90B, CCL22, CCNB1IP1, CCNB2, CCNC, CCNE2, CCNF, CCT2, CCT3, CCT4, CCT5, CCT6A, CCT7, CCT8, CD2AP, CDC123, CDC23, CDC27, CDC45, CDC7, CDCA3, CDCA7, CDCA8, CDK1, CDK2, CDK5RAP1, CDKN3, CDV3, CEBPG, CEBPZ, CELF1, CENPI, CENPK, CENPL, CENPM, CENPN, CENPQ, CENPU, CENPW, CETN2, CFAP97, CHAC2, CHCHD1, CHCHD2, CHCHD4, CHD1L, CHML, CHMP2B, CHORDC1, CHRAC1, CIAO2A, CIAPIN1, CINP, CIP2A, CISD2, CKAP2, CKS2, CLINT1, CLNS1A, CLTC, CMAS, CMC2, CMSS1, CNBP, CNIH1, CNIH4, CNOT1, CNOT10, CNOT7, CNOT8, CNOT9, COA1, COA4, COA6, COA7, COIL, COMMD2, COMMD6, COPS2, COPS3, COPS4, COQ3, COX10, COX16, COX5A, COX6A1, COX7A2L, COX7B, CPNE3, CPOX, CPSF3, CPSF6, CREM, CRIPT, CS, CSDE1, CSE1L, CSNK2A1, CSNK2A2, CSNK2A3, CSTF1, CSTF2, CSTF3, CTDSPL2, CTH, CTNNAL1, CTNNB1, CTNNBL1, CTPS1, CTR9, CTSC, CUL2, CUTC, CWC15, CWC22, CWC27, CWF19L1, CYB5B, DAG1, DAP3, DARS1, DARS2, DAXX, DBF4, DCAF13, DCLRE1C, DCPH1, DCPS, DCTN5, DCTPP1, DDIAS, DDIT4, DDX1, DDX21, DDX24, DDX39A, DDX3X, DDX46, DDX5, DDX52, DEK, DENR, DEPDC1, DEPDC1B, DFFA, DGUOK, DHFR, DHX15, DHX29, DHX33, DHX8, DHX9, DIAPH1, DIAPH3, DIMT1, DIS3, DKC1, DLAT, DLD, DMAC2, DNA2, DNAAF2, DNAJA2, DNAJA3, DNAJC7, DNAJC8, DNTTIP2, DOLPP1, DPCD, DPH2, DPH3, DPH5, DPM1, DR1, DRG1, DROSHA, DSCC1, DSG2, DSN1, DTD1, DTD2, DTL, DUSP11, DYNC1LI1, DYNLL1, E2F3, E2F7, E2F8, EAF1, EARS2, EBI3, EBNA1BP2, EBP, ECE2, ECHDC1, ECT2, EDEM1, EED, EEF1AKMT2, EEF1B2, EEF1E1, EEF2KMT, EIF1, EIF1AD, EIF1AX, EIF1AY, EIF1B, EIF2A, EIF2B2, EIF2B3, EIF2S1, EIF3D, EIF3H, EIF3I, EIF3J, EIF3K, EIF3L, EIF3M, EIF4G2, EIF5, EIF5A, EIF6, ELAVL1, ELOA, ELOC, ELP1, ELP4, ELP6, EMC1, ENO1, ENSA, EPRS1, ERAL1, ERCC6L, ERCC8, ERG28, ERH, ERI1, ERI2, ERLIN1, ETF1, ETV6, EXO1, EXOSC1, EXOSC2, EXOSC5, EXOSC6, EXOSC7, EXOSC8, EXOSC9, EXTL2, EYA3, EZR, FAF2, FAM120AOS, FAM216A, FAM217B, FANCB, FANCD2, FANCI, FANCL, FARSB, FASTKD2, FASTKD3, FASTKD5, FBXO22, FBXO45, FCRLA, FDPS, FDXACB1, FIGNL1, FIRRM, FKBP3, FLVCR1, FNBP1, FOCAD, FRG1, FSAF1, FTSJ1, FUBP1, FUNDC1, FXN, FYTTD1, G2E3, G3BP1, G3BP2, GABPB1, GART, GAS2L3, GATB, GATC, GCLM, GCSAM, GDI2, GEMIN2, GEMIN6, GEMIN7, GEN1, GFM2, GFPT1, GGCT, GGH, GGPS1, GINS1, GINS4, GLDC, GLE1, GLMN, GLO1, GLRX3, GLUD1, GMNN, GMPS, GNAI3, GNB1L, GNG5, GNL2, GNL3, GNL3L, GNPDA1, GNPNAT1, GON7, GOT2, GPATCH11, GPBP1L1, GPD2, GPHN, GPI, GPN1, GPN3, GPR15, GRPEL1, GRSF1, GSDME, GSR, GSTP1, GTF2A2, GTF2E1, GTF2E2, GTF2H1, GTF2H2C, GTF2H3, GTF3C3, GTF3C4, GTF3C6, GTPBP4, GTPBP8, GUF1, H2AZ1, H3-3A, H3C1, H4C9, HACD3, HAND1, HARBI1, HAT1, HAUS1, HAUS2, HAUS5, HAUS6, HBS1L, HCCS, HDAC1, HDAC2, HDGF, HDIP1, HEATR1, HELLS, HES2, HEY1, HIF1AN, HIGD2A, HINT1, HK2, HLTF, HMGB1, HMGB2, HMGB3, HMGN2, HMGN4, HMGN5, HMMR, HMSD, HMX2, HNRNPA0, HNRNPA1, HNRNPA2B1, HNRNPA3, HNRNPC, HNRNPDL, HNRNPF, HNRNPH1, HNRNPH2, HNRNPH3, HNRNPR, HNRNPU, HOXC13, HPRT1, HSP90AA1, HSP90AB1, HSP90B1, HSPA14, HSPA4, HSPA8, HSPA9, HSPD1, HSPE1, HSPH1, HTATSF1, HUS1, IARS1, IARS2, ICMT, IDH1, IFT25, IFT52, IK, ILF2, IMMP1L, IMMT, IMP4, IMPDH2, INIP, INO80C, INTS13, INTS14, INTS2, INTS4, INTS7, IPO11, IPO5, IQCB1, IREB2, IRF4, ISOC1, IST1, ITGB3BP, KARS1, KBTBD8, KCTD10, KCTD3, KDELR1, KHDRBS1, KIAA1191, KIAA1586, KIF11, KIF14, KIF15, KIF23, KLHL23, KMT5A, KNSTRN, KPNA2, KPNA3, KPNA6, KPNB1, L2HGDH, LARP1, LARP4, LARS1, LAS1L, LBR, LCLAT1, LDAH, LDHA, LDHB, LEO1, LETM1, LIN54, LIN9, LIPT2, LLPH, LMAN1, LPXN, LRIF1, LRPPRC, LRR1, LRRC40, LRRC47, LRRC58, LSM1, LSM12, LSM14A, LSM2, LSM3, LSM5, LSM6, LTA, LTAP1, LTV1, LYPLA1, LYRM2, LYRM4, LZIC, M6PR, MAD2L1BP, MAGOHB, MAK16, MAL2, MAP3K7, MAP7D3, MAPK1IP1L, MAPK6, MAPRE1, MARS2, MATR3, MCCC2, MCM10, MCM3, MCM6, MCMBP, MCOLN2, MCPH1, MCRS1, MCTS1, MCUR1, MDH2, MDM2, MEA1, MED10, MED11, MED14, MED28, MED31, MED4, MED7, MED8, MELK, METAP1, METTL1, METTL16, METTL18, METTL2A, METTL2B, METTL4, METTL5, METTL6, MGME1, MICB, MIMS1, MIS12, MIS18BP1, MIX23, MKRN2, MKS1, MLEC, MMACHC, MMADHC, MNAT1, MOSPD1, MPHOSPH10, MRM2, MRPL1, MRPL10, MRPL13, MRPL14, MRPL15, MRPL16, MRPL17, MRPL18, MRPL19, MRPL21, MRPL22, MRPL27, MRPL3, MRPL34, MRPL35, MRPL36, MRPL39, MRPL40, MRPL42, MRPL44, MRPL45, MRPL46, MRPL47, MRPL48, MRPL49, MRPL50, MRPL51, MRPL57, MRPL9, MRPS11, MRPS16, MRPS18A, MRPS18B, MRPS21, MRPS22, MRPS23, MRPS25, MRPS27, MRPS28, MRPS30, MRPS33, MRPS35, MRPS7, MRPS9, MRRF, MRS2, MRTO4, MS4A1, MSH2, MSH6, MSI2, MTAP, MTBP, MTCH2, MTDH, MTERF1, MTFR1, MTHFD1, MTHFD2, MTHFS, MTIF2, MTMR12, MTO1, MTREX, MYCBP, MZT1, NAA38, NAA50, NABP2, NACA, NAE1, NANP, NANS, NAP1L1, NAP1L4, NARS1, NARS2, NCAPD3, NCAPG2, NCBP1, NCBP2, NCOA5, NDC1, NDC80, NDUFA1, NDUFA10, NDUFA8, NDUFAB1, NDUFAF2, NDUFAF4, NDUFAF7, NDUFB3, NDUFB6, NDUFB8, NDUFB9, NDUFC2, NDUFS2, NEIL3, NELFCD, NEMP1, NF2, NHP2, NIF3L1, NIFK, NIP7, NIPA2, NKAPD1, NLN, NME1, NME6, NMNAT1, NMU, NOB1, NOL10, NOL11, NOL9, NONO, NOP10, NOP16, NOP58, NOPCHAP1, NPEPPS, NPM1, NR2C2AP, NR6A1, NRAS, NSA2, NSL1, NSMCE2, NSUN2, NTAQ1, NUDCD1, NUDCD2, NUDT15, NUDT19, NUDT2, NUDT21, NUDT5, NUP107, NUP155, NUP160, NUP205, NUP37, NUP42, NUP43, NUP50, NUP54, NUP58, NUP88, NUP93, NUSAP1, NUTF2, NXT2, OARD1, OGFOD1, OLA1, ORC2, ORC3, ORC4, ORC5, ORC6, ORMDL2, OSBP, OSER1, OST4, OSTC, OTUB1, OTUD6B, OXCT1, PA2G4, PABIR2, PABIR3, PABPC4, PAICS, PAK1, PAK1IP1, PAK2, PALB2, PANK3, PAPOLA, PAPSS1, PARD6B, PARK7, PARPBP, PBDC1, PBK, PCLAF, PCMT1, PDCD2, PDCD4, PDCD5, PDCL, PDE12, PDHA1, PDRG1, PDSS1, PDSS2, PDXDC1, PDZD11, PET117, PEX19, PFAS, PFDN1, PGAM5, PGBD1, PGD, PGK1, PHACTR4, PHAX, PHB1, PHF5A, PHF6, PI4K2B, PIGA, PIGH, PIGW, PIP5K1A, PITPNB, PLD6, PLK4, PLRG1, PLS3, PM20D2, PNO1, PNOC, PNPT1, POC5, POGK, POLA1, POLD3, POLDIP2, POLE2, POLE3, POLR1B, POLR1C, POLR1F, POLR1G, POLR2B, POLR2C, POLR2D, POLR2G, POLR2H, POLR2I, POLR2K, POLR3F, POLR3K, POMP, POP1, POP5, PPA1, PPAT, PPHLN1, PPIA, PPIAL4A, PPID, PPIE, PPIH, PPIL1, PPIL3, PPME1, PPP1R2, PPP2CA, PPP2R3C, PPP4R3A, PPP4R3B, PPP6C, PPP6R3, PRDX1, PRDX3, PRELID3B, PRIM1, PRIM2, PRKAG1, PRKDC, PRKRA, PRMT3, PRMT6, PRP4K, PRPF38A, PRPF4, PRPS1, PRPSAP2, PRR11, PRR13, PRR3, PRSS21, PSAT1, PSIP1, PSMA3, PSMA4, PSMA5, PSMA6, PSMA7, PSMB1, PSMB2, PSMB3, PSMB4, PSMB5, PSMB6, PSMB7, PSMC2, PSMC4, PSMC5, PSMD1, PSMD10, PSMD11, PSMD14, PSMD4, PSMD6, PSMD7, PSME3, PSME3IP1, PSME4, PSMG2, PSPH, PTCD3, PTDSS1, PTGES, PTGES3, PTMA, PTP4A1, PTP4A2, PTPN2, PTRHD1, PUDP, PUM2, PUM3, PUS3, PUS7, PYM1, QNG1, QRICH1, R3HCC1L, RAB11A, RAB1A, RAB5A, RAB9A, RABEPK, RAD1, RAD17, RAD18, RAD21, RAD51AP1, RAD51C, RAD54B, RADX, RAE1, RAMAC, RAN, RANBP6, RANGRF, RAP1A, RAP1GDS1, RAP2C, RARS1, RARS2, RBBP4, RBBP5, RBBP8, RBL1, RBM12, RBM28, RBM3, RBM39, RBM7, RBM8A, RBX1, RCL1, RCN1, RCOR1, RDM1, RFC1, RFC2, RFC3, RFC4, RFC5, RFESD, RGS10, RHNO1, RHOA, RIC1, RINT1, RMDN1, RMI1, RMND1, RNASEH1, RNF114, RNF138, RNF168, RNF2, RNGTT, RNMT, RPA1, RPA2, RPA3, RPAP3, RPE, RPEL1, RPF1, RPL18A, RPL22L1, RPL23, RPL23A, RPL24, RPL26, RPL27, RPL6, RPL7L1, RPLP0, RPN2, RPP30, RPP40, RPRD1A, RPRD1B, RPRD2, RPS11, RPS14, RPS19, RPS26, RPS27, RPS27A, RPS3, RPS3A, RPS6, RPS6KB1, RPS7, RPSA, RPUSD4, RRAS2, RRM1, RRM2, RRN3, RRP1B, RRP8, RSL1D1, RSL24D1, RTRAF, SAAL1, SAMM50, SAP18, SC5D, SCML2, SCNM1, SCYL2, SDHAF2, SDHAF3, SDHC, SEC11A, SEC13, SEC61G, SEH1L, SELENOT, SENP2, SENP5, SERBP1, SERPINB10, SERPINB9, SET, SF3A3, SF3B3, SF3B5, SF3B6, SFT2D1, SFXN1, SGO2, SHQ1, SIKE1, SINHCAF, SKA1, SKA2, SKA3, SKIC8, SLAMF1, SLC16A1, SLC16A6, SLC25A13, SLC25A17, SLC25A19, SLC25A3, SLC25A32, SLC25A5, SLC35B1, SLC35B4, SLC35F2, SLC38A1, SLC4A1AP, SLC71A2, SMARCA5, SMARCAD1, SMARCD1, SMC1A, SMC2, SMG7, SMIM15, SMN1, SNAPC5, SNRNP40, SNRPA1, SNRPB2, SNRPC, SNRPD1, SNRPD2, SNRPD3, SNRPE, SNRPF, SNRPG, SNU13, SNUPN, SNW1, SNX12, SNX5, SOCS4, SON, SOX4, SP1, SPC24, SPC25, SPCS1, SPCS2, SPIN4, SPOP, SPRTN, SQLE, SRBD1, SRP14, SRP19, SRP54, SRP72, SRP9, SRPK1, SRPRB, SRSF1, SRSF10, SRSF2, SRSF3, SRSF5, SRSF6, SRSF7, SS18L2, SSB, SSBP1, SSR1, STARD7, STAU1, STEEP1, STIL, STMN1, STMP1, STRAP, STRBP, STT3A, STT3B, STYX, SUB1, SUCLA2, SUMO1, SUMO3, SUPT16H, SUV39H2, SUZ12, SWAP70, SYAP1, SYF2, SYNCRIP, TADA1, TAF12, TAF1B, TAF7, TAF9, TARDBP, TARS1, TARS2, TBCA, TBCCD1, TBCE, TBP, TCEA1, TCEANC2, TCERG1, TCP1, TDG, TDP1, TEFM, TEX10, TEX30, TFAM, TFAP4, TFB1M, TFDP1, TFDP2, TFRC, TGDS, TGIF2, THAP1, THG1L, THOC7, THRAP3, THUMPD3, TIGAR, TIMCC, TIMM10, TIMM10B, TIMM17A, TIMM17B, TIMM22, TIMM23B, TIMM8A, TIMM8B, TIMM9, TIPIN, TIPRL, TLK1, TMA16, TMCO1, TMED10, TMEM106C, TMEM126A, TMEM126B, TMEM138, TMEM14A, TMEM186, TMEM201, TMEM208, TMEM209, TMEM41B, TMEM50A, TMEM68, TMEM69, TMEM70, TMEM97, TMPO, TMSB15A, TMX1, TMX2, TNFRSF17, TNPO1, TOE1, TOMM20, TOMM22, TOMM5, TOMM70, TOP2A, TOPBP1, TP53, TPD52, TPI1, TPM3, TPP2, TPRKB, TRA2A, TRA2B, TRAPPC2, TRAPPC2L, TRAPPC3, TRAPPC4, TRIAP1, TRIM37, TRIM59, TRIP13, TRIT1, TRMT10A, TRMT10C, TRMT1L, TRMT6, TRMT61B, TRNT1, TRUB1, TSFM, TSLIG3B, TSN, TSNAX, TTC1, TTC27, TTC4, TTF1, TTF2, TTK, TTPAL, TUBA1B, TUBA3C, TUBB, TUBG1, TXN, TXN2, TXNDC12, TXNDC17, TXNDC9, TXNL4B, TYMS, TYW3, U2SURP, UBA2, UBAC2, UBB, UBE2A, UBE2D2, UBE2G1, UBE2G2, UBE2L3, UBE2N, UBE2NL, UBE2T, UBE2V1, UBE2V2, UBE4B, UBIAD1, UBLCP1, UBR5, UBXN2A, UBXN7, UCHL3, UCHL5, UHMK1, UMPS, UPF3B, UQCR10, UQCRB, UQCRC2, UQCRH, UROD, USP1, USP14, USP38, USP7, UTP11, UTP15, UTP20, UTP23, UTP6, VANGL1, VASH2, VBP1, VDAC1, VDAC2, VIRMA, VMA12, VMA21, VPS25, VPS26A, VPS29, VRK1, VRK2, VTA1, VTI1A, WARS2, WASHC5, WBP11, WDCP, WDHD1, WDR3, WDR33, WDR36, WDR43, WDR55, WDR75, WDR76, WDR77, WDR89, WDSUB1, WEE1, WRN, WTAP, XPO1, XPO4, XPOT, XRCC2, XRCC4, XRCC5, XRCC6, XRN2, YAE1, YARS1, YBX1, YIPF1, YME1L1, YTHDF1, YWHAB, YWHAE, YWHAH, YWHAQ, YY1, ZBTB2, ZBTB24, ZC3H15, ZC3HC1, ZCCHC10, ZCCHC9, ZCRB1, ZFR, ZGRF1, ZMAT3, ZNF101, ZNF121, ZNF138, ZNF146, ZNF180, ZNF195, ZNF207, ZNF217, ZNF286A, ZNF367, ZNF562, ZNF576, ZNF589, ZNF620, ZNF664, ZNF670, ZNF691, ZNF766, ZNF770, ZNF816, ZNF92, ZNG1A, ZNHIT3, ZNHIT6, ZRANB2, ZSCAN32, ZUP1, ZW10, ZWILCH, ZWINT

Column: NIHMS1724377-supplement-2.xlsx-Protein_enconding_genes-Black_protein_coding_gene_17
Caption: a list of uncharacterized genes associated with PLK1 kinase in proliferating cells (Figure S1A; **Table S1**)
Genes (12): C2orf68, C9orf85, CCDC138, CFAP97, FAM120AOS, FIRRM, LRRC58, LSM12, MIX23, NOPCHAP1, PABIR2, WDR89
